Source: Rummagene, which extracts columns of genes from supplementary tables. Genes are given as human symbols even where the study used another organism, and not in the table's order.

Genes (77): SKAP2, EZR, SEPHS1, SERPINB9, MAP1B, SLC16A1, FGFR1, SFRP1, SALL2, FST, VIM, MTA3, REST, DSP, SEMA6A, TERF1, DDIT4, TUBB2B, IRX2, LIN28A, CCND1, SOX2, GJA1, USP9X, PRTG, ACTG1, L1TD1, RAB3B, PGM1, STOM, MARCKS, CNTNAP2, TRIM71, ZNF703, CD24, TPM1, AASS, PTPRF, ZFAND5, SOX4, SESN3, PBX1, DNMT3B, PHC1, TUBA1A, FGFR3, LITAF, FGFBP3, PTMA, JARID2, MDK, SLC2A3, FRAT2, CRIPTO, TFAP2A, TRIM24, OLFML3, VAT1L, HOXA1, AUTS2, SALL4, UGP2, MIXL1, MEIS2, GLUL, PLS3, SEMA4C, PODXL, TKT, TP53I11, DPYSL3, TUBB2A, ID1, SOX11, MFGE8, SERPINE2, VCAN
Column: 41421_2021_333_MOESM5_ESM.xlsx-Supplementary_Table_S5-Unnamed_6
Caption: cells (hESCs) to each of 48 combinations for 48 h in duplicate (Supplementary Table **S4**)  Supplementary Table S5

Paper: PMC8575926
